Paper: PMC9322149
Source: Rummagene, which extracts columns of genes from supplementary tables. Genes are given as human symbols even where the study used another organism, and not in the table's order.

Column: life-12-00980.nxml--Symbol_ID
Caption: significant roles in the KEGG signaling pathways. The molecular docking results are shown in **Table 2**  Docking scores of QCT with potential targetsIL1BRelANFKB1MAPK1TNFIL6JunMAPK3PIK3CA
Genes (29): ACTB, AHR, AR, CCL2, CYP19A1, CYP1A1, CYP3A4, EGFR, ESR1, ESR2, HIF1A, HSP90AA1, HSPB1, IFNG, IL1B, IL6, JUN, MAPK1, MAPK3, MMP2, MMP3, NFKB1, NOS3, PIK3CA, PRKCD, SOD1, TNF, TP53, VCAM1

Column: life-12-00980.nxml--Targts
Caption: significant roles in the KEGG signaling pathways. The molecular docking results are shown in **Table 2**  Docking scores of QCT with potential targetsIL1BRelANFKB1MAPK1TNFIL6JunMAPK3PIK3CA
Genes (7): IL1B, IL6, MAPK1, MAPK3, NFKB1, PIK3CA, TNF
